Paper: PMC12704300
Gene lists read by software from the paper's tables and supplementary files (Rummagene). Names were converted to human gene symbols, whatever the organism studied; row order is not kept.

Column: mmc1.pdf-4-Unnamed_0
Genes (7): MAPK10 MAPK11 MAPK12 MAPK13 MAPK14 MAPK8 MAPK9
